Source: Rummagene, which extracts columns of genes from supplementary tables. Genes are given as human symbols even where the study used another organism, and not in the table's order.

Genes (17): PLEKHF1 AKR1B10 DOP1B ACSM3 CLRN2 FERMT1 NEDD9 CCDC80 LYPD1 ZBTB16 SGK1 A2M HAMP ICAM3 C1orf198 CHI3L2 PLLP
Column: main.nxml--Gene_symbol
Caption: investigation. Except for unannotated new genes, 20 DEG sorted by FDR are shown in **Table 1**  Detailed information of the 20 DEG with the lowest FDRAKR1B10C1orf198DDH3ACSM3FERMT1A2MSGK1ICAM3LYPD1PLLPC21orf5CHI3L2NEDD9CLRN2ZBTB16KRTAP5-AS1CCDC80LOC514257PLEKHF1HAMP

Paper: PMC8567331
